Paper: PMC9237438 (part 3 of 3)
Gene lists read by software from the paper's tables and supplementary files (Rummagene). Names were converted to human gene symbols, whatever the organism studied; row order is not kept.

Column: Table1.XLSX-KEGG-immune_system-hsa05221
Caption: Click here for additional data file
Genes (67): AKT1, AKT2, AKT3, ARAF, BAD, BCL2A1, BRAF, CCNA1, CCNA2, CCND1, CD14, CEBPA, CEBPE, CHUK, CSF1R, CSF2, DUSP6, EIF4EBP1, FCGR1A, FLT3, GRB2, HRAS, IKBKB, IKBKG, IL3, ITGAM, JUP, KIT, KRAS, LEF1, MAP2K1, MAP2K2, MAPK1, MAPK3, MPO, MTOR, MYC, NFKB1, NRAS, PER2, PIK3CA, PIK3CB, PIK3CD, PIK3R1, PIK3R2, PIK3R3, PIM1, PIM2, PML, PPARD, RAF1, RARA, RELA, RPS6KB1, RPS6KB2, RUNX1, RUNX1T1, SOS1, SOS2, SPI1, STAT3, STAT5A, STAT5B, TCF7, TCF7L1, TCF7L2, ZBTB16

Column: Table1.XLSX-KEGG-immune_system-hsa05220
Caption: Click here for additional data file
Genes (76): ABL1, AKT1, AKT2, AKT3, ARAF, BAD, BAK1, BAX, BCL2L1, BCR, BRAF, CBL, CCND1, CDK4, CDK6, CDKN1A, CDKN1B, CDKN2A, CHUK, CRK, CRKL, CTBP1, CTBP2, DDB2, E2F1, E2F2, E2F3, GAB2, GADD45A, GADD45B, GADD45G, GRB2, HDAC1, HDAC2, HRAS, IKBKB, IKBKG, KRAS, MAP2K1, MAP2K2, MAPK1, MAPK3, MDM2, MECOM, MYC, NFKB1, NFKBIA, NRAS, PIK3CA, PIK3CB, PIK3CD, PIK3R1, PIK3R2, PIK3R3, POLK, PTPN11, RAF1, RB1, RELA, RUNX1, SHC1, SHC2, SHC3, SHC4, SMAD3, SMAD4, SOS1, SOS2, STAT5A, STAT5B, TGFB1, TGFB2, TGFB3, TGFBR1, TGFBR2, TP53

Column: Table1.XLSX-all_immune_genes-C1QA
Caption: Click here for additional data file
Genes (2374): A2M, ABL1, ACE, ACE2, ACKR3, ACKR4, ACP5, ACTB, ACTG1, ACTN1, ACTN4, ACTR2, ACTR3, ACTR3B, ACTR3C, ADA, ADAM17, ADAR, ADCY1, ADCY2, ADCY3, ADCY4, ADCY5, ADCY6, ADCY7, ADCY8, ADCY9, ADRM1, AFDN, AGER, AGTR1, AHR, AICDA, AIM2, AIRE, AKAP13, AKT1, AKT2, AKT3, ALCAM, ALOX5, ALOX5AP, ALYREF, AMPH, ANAPC5, ANGPT1, ANGPT2, ANGPT4, ANPEP, ANTXR1, ANTXR2, AP1B1, AP1G1, AP1G2, AP1M1, AP1M2, AP1S1, AP1S2, AP1S3, APAF1, APBB1IP, APC, APC2, APOBEC3A, APOBEC3A_B, APOBEC3B, APOBEC3C, APOBEC3D, APOBEC3F, APOBEC3G, APOBEC3H, AQP9, ARAF, AREG, ARF6, ARHGAP35, ARHGAP5, ARHGEF1, ARHGEF11, ARHGEF12, ARPC1A, ARPC1B, ARPC2, ARPC3, ARPC4, ARPC5, ARPC5L, ARRB1, ARRB2, ASAP1, ASAP2, ASAP3, ATF2, ATF4, ATF6B, ATG12, ATG14, ATG16L1, ATG3, ATG5, ATG7, ATM, ATOX1, ATP1A1, ATP1A2, ATP1A3, ATP1A4, ATP1B1, ATP1B2, ATP1B3, ATP1B4, ATP2B1, ATP2B2, ATP2B3, ATP2B4, ATP6AP1, ATP6V0A1, ATP6V0A2, ATP6V0A4, ATP6V0B, ATP6V0C, ATP6V0D1, ATP6V0D2, ATP6V0E1, ATP6V0E2, ATP6V1A, ATP6V1B1, ATP6V1B2, ATP6V1C1, ATP6V1C2, ATP6V1D, ATP6V1E1, ATP6V1E2, ATP6V1F, ATP6V1G1, ATP6V1G2, ATP6V1G3, ATP6V1H, ATP7A, ATP7B, ATR, AXIN1, AXIN2, AZI2, AZU1, B2M, BAD, BAK1, BAX, BCAP31, BCAR1, BCL10, BCL2, BCL2A1, BCL2L1, BCL2L11, BCL3, BCR, BDKRB1, BDKRB2, BDNF, BECN1, BECN2, BID, BIN1, BIRC2, BIRC3, BLNK, BRAF, BRCA1, BRCC3, BST2, BTK, BTRC, BUB1B-PAK6, C1QB, C1QC, C1R, C1S, C2, C3, C3AR1, C4A, C4B, C4BPA, C4BPB, C5, C5AR1, C6, C7, C8A, C8B, C8G, C8orf44-SGK3, C9, CADM1, CADM3, CALCR, CALM1, CALM2, CALM3, CALML3, CALML4, CALML5, CALML6, CALR, CAMK4, CAMP, CANX, CARD11, CARD16, CARD18, CARD6, CARD8, CARD9, CASP1, CASP10, CASP12, CASP3, CASP4, CASP5, CASP8, CASP9, CASR, CBL, CBLB, CCL1, CCL11, CCL13, CCL14, CCL15, CCL16, CCL17, CCL18, CCL19, CCL2, CCL20, CCL21, CCL22, CCL23, CCL24, CCL25, CCL26, CCL27, CCL28, CCL3, CCL3L1, CCL3L3, CCL4, CCL4L1, CCL4L2, CCL5, CCL7, CCL8, CCNA1, CCNA2, CCNB1, CCNB2, CCNB3, CCND1, CCND2, CCND3, CCNE1, CCNE2, CCR1, CCR10, CCR2, CCR3, CCR4, CCR5, CCR6, CCR7, CCR8, CCR9, CD14, CD19, CD1A, CD1B, CD1C, CD1D, CD1E, CD2, CD200R1, CD200R1L, CD209, CD22, CD226, CD24, CD244, CD247, CD274, CD276, CD28, CD33, CD34, CD36, CD37, CD38, CD3D, CD3E, CD3G, CD4, CD40, CD40LG, CD44, CD46, CD48, CD5, CD55, CD58, CD59, CD6, CD7, CD72, CD74, CD79A, CD79B, CD80, CD81, CD86, CD8A, CD8B, CD8B2, CD9, CD99, CD99L2, CDC20, CDC25C, CDC37, CDC42, CDH1, CDH15, CDH2, CDH3, CDH4, CDH5, CDK1, CDK2, CDK4, CDK6, CDKN1A, CDKN1B, CDKN2A, CDKN2B, CEBPA, CEBPB, CEBPE, CFB, CFD, CFH, CFHR1, CFHR2, CFHR3, CFHR4, CFHR5, CFI, CFL1, CFL2, CFP, CGA, CGAS, CHAD, CHD4, CHEK1, CHRM1, CHRM2, CHUK, CIITA, CIRSR, CISH, CLCN2, CLCN3, CLCN4, CLCN5, CLDN1, CLDN10, CLDN11, CLDN14, CLDN15, CLDN16, CLDN17, CLDN18, CLDN19, CLDN2, CLDN20, CLDN22, CLDN23, CLDN24, CLDN25, CLDN3, CLDN34, CLDN4, CLDN5, CLDN6, CLDN7, CLDN8, CLDN9, CLEC1B, CLEC2B, CLEC4D, CLEC4E, CLEC4M, CLEC6A, CLEC7A, CLU, CNTN1, CNTN2, CNTNAP1, CNTNAP2, COL1A1, COL1A2, COL2A1, COL3A1, COL4A1, COL4A2, COL4A3, COL4A4, COL4A5, COL4A6, COL6A1, COL6A2, COL6A3, COL6A5, COL6A6, COL9A1, COL9A2, COL9A3, COMP, CPB2, CR1, CR1L, CR2, CRB3, CREB1, CREB3, CREB3L1, CREB3L2, CREB3L3, CREB3L4, CREB5, CREBBP, CRK, CRKL, CRTC2, CSF1, CSF1R, CSF2, CSF2RA, CSF3, CSF3R, CSH1, CSH2, CSN2, CSNK1A1, CSNK1A1L, CTBP1, CTBP2, CTLA4, CTNNA1, CTNNA2, CTNNA3, CTNNB1, CTNND1, CTSB, CTSG, CTSK, CTSL, CTSS, CUL1, CUL4A, CUL4B, CUL5, CX3CL1, CX3CR1, CXCL1, CXCL10, CXCL11, CXCL12, CXCL13, CXCL14, CXCL16, CXCL2, CXCL3, CXCL5, CXCL6, CXCL8, CXCL9, CXCR1, CXCR2, CXCR3, CXCR4, CXCR5, CXCR6, CYBA, CYBB, CYBRD1, CYCS, CYLD, CYP17A1, DAPP1, DAXX, DCAF1, DCLRE1C, DDB1, DDB2, DDIT4, DDX3X, DEFA1, DEFA1B, DEFA3, DEFA4, DEFA5, DEFA6, DEFB1, DEFB103A, DEFB103B, DEFB4A, DEFB4B, DHX33, DHX58, DLG1, DLG2, DLG3, DLL1, DLL3, DLL4, DNAJA3, DNM1L, DNM2, DNTT, DOCK1, DOCK2, DSG1, DUSP6, DVL1, DVL2, DVL3, E2F1, E2F2, E2F3, EBI3, EFNA1, EFNA2, EFNA3, EFNA4, EFNA5, EGF, EGFR, EGR2, EGR3, EIF2AK1, EIF2AK2, EIF2AK3, EIF2AK4, EIF2B1, EIF2B2, EIF2B3, EIF2B4, EIF2B5, EIF2S1, EIF4B, EIF4E, EIF4E1B, EIF4E2, EIF4EBP1, ELANE, ELAVL1, ELF5, ELK1, ELMO1, ELOB, ELOC, ENTPD1, ENTPD3, ENTPD8, EP300, EPHA2, EPO, EPOR, ERBB2, ERBB3, ERBB4, ERBIN, EREG, ESAM, ESR1, ESR2, EZR, F10, F11, F11R, F12, F13A1, F13B, F2, F2R, F2RL2, F2RL3, F3, F5, F7, F8, F9, FADD, FAS, FASLG, FAU, FBXW11, FCAR, FCER1A, FCER1G, FCER2, FCGR1A, FCGR2A, FCGR2B, FCGR2C, FCGR3A, FCGR3B, FERMT3, FGA, FGB, FGF1, FGF10, FGF16, FGF17, FGF18, FGF19, FGF2, FGF20, FGF21, FGF22, FGF23, FGF3, FGF4, FGF5, FGF6, FGF7, FGF8, FGF9, FGFR1, FGFR2, FGFR3, FGFR4, FGG, FGR, FHL2, FLT1, FLT3, FLT3LG, FLT4, FN1, FOS, FOSB, FOSL1, FOSL2, FOXO1, FOXO3, FOXP3, FPR1, FPR2, FPR3, FTH1, FTL, FXYD2, FYN, FZD1, FZD10, FZD2, FZD3, FZD4, FZD5, FZD6, FZD7, FZD8, FZD9, G6PC1, G6PC2, G6PC3, GAB2, GABARAP, GABARAPL1, GABARAPL2, GADD45A, GADD45B, GADD45G, GALT, GATA3, GBP1, GBP2, GBP3, GBP4, GBP5, GBP7, GCK, GH1, GH2, GHR, GLG1, GNA11, GNA12, GNA13, GNAI1, GNAI2, GNAI3, GNAO1, GNAQ, GNAS, GNB1, GNB2, GNB3, GNB4, GNB5, GNG10, GNG11, GNG12, GNG13, GNG2, GNG3, GNG4, GNG5, GNG7, GNG8, GNGT1, GNGT2, GP1BA, GP1BB, GP5, GP6, GP9, GPRC6A, GRAP2, GRB2, GRIN2A, GRIN2B, GRK1, GRK2, GRK3, GRK4, GRK5, GRK6, GRK7, GSDMD, GSK3A, GSK3B, GSN, GTF2A1, GTF2A1L, GTF2A2, GTF2B, GTF2E1, GTF2E2, GTF2H1, GTF2H2, GTF2H2C, GTF2H2C_2, GTF2H3, GTF2H4, GUCY1A1, GUCY1A2, GUCY1B1, GYPA, GYS1, GYS2, GZMB, H2AB1, H2AB2, H2AB3, H2AC1, H2AC11, H2AC12, H2AC13, H2AC14, H2AC15, H2AC16, H2AC17, H2AC18, H2AC19, H2AC20, H2AC21, H2AC25, H2AC4, H2AC6, H2AC7, H2AC8, H2AJ, H2AX, H2AZ1, H2AZ2, H2BC1, H2BC10, H2BC11, H2BC12, H2BC12L, H2BC13, H2BC14, H2BC15, H2BC17, H2BC18, H2BC21, H2BC26, H2BC3, H2BC4, H2BC5, H2BC6, H2BC7, H2BC8, H2BC9, H2BK1, H2BW1, H2BW2, H3-3A, H3-3B, H3-4, H3-5, H3C1, H3C10, H3C11, H3C12, H3C13, H3C14, H3C15, H3C2, H3C3, H3C4, H3C6, H3C7, H3C8, H4C1, H4C11, H4C12, H4C13, H4C14, H4C15, H4C2, H4C3, H4C4, H4C5, H4C6, H4C7, H4C8, H4C9, HAT1, HBEGF, HCFC1, HCFC2, HCK, HCST, HDAC1, HDAC10, HDAC11, HDAC2, HDAC3, HDAC4, HDAC5, HDAC6, HDAC7, HDAC8, HDAC9, HEPH, HEPHL1, HES1, HES2, HES3, HES4, HES5, HES6, HES7, HEY1, HEY2, HEYL, HGF, HIF1A, HLA-A, HLA-B, HLA-C, HLA-DMA, HLA-DMB, HLA-DOA, HLA-DOB, HLA-DPA1, HLA-DPB1, HLA-DQA1, HLA-DQA2, HLA-DQB1, HLA-DRA, HLA-DRB1, HLA-DRB3, HLA-DRB4, HLA-DRB5, HLA-E, HLA-F, HLA-G, HMGB1, HMOX1, HMOX2, HNRNPK, HPN, HRAS, HSP90AA1, HSP90AB1, HSP90B1, HSPA1A, HSPA1B, HSPA1L, HSPA2, HSPA4, HSPA5, HSPA6, HSPA8, IBSP, ICAM1, ICAM2, ICAM3, ICOS, ICOSLG, IFI16, IFI30, IFIH1, IFITM1, IFNA1, IFNA10, IFNA13, IFNA14, IFNA16, IFNA17, IFNA2, IFNA21, IFNA4, IFNA5, IFNA6, IFNA7, IFNA8, IFNAR1, IFNAR2, IFNB1, IFNE, IFNG, IFNGR1, IFNGR2, IFNK, IFNW1, IGF1, IGF1R, IGF2, IGH, IGLL1, IGSF11, IKBKB, IKBKE, IKBKG, IL10, IL10RA, IL10RB, IL11, IL11RA, IL12A, IL12B, IL12RB1, IL12RB2, IL13, IL15, IL15RA, IL17A, IL17B, IL17C, IL17D, IL17F, IL17RA, IL17RB, IL17RC, IL17RE, IL18, IL18R1, IL18RAP, IL19, IL1A, IL1B, IL1R1, IL1R2, IL1RAP, IL2, IL20, IL20RA, IL20RB, IL21, IL21R, IL22, IL22RA1, IL23A, IL23R, IL24, IL25, IL27, IL27RA, IL2RA, IL2RB, IL2RG, IL3, IL33, IL34, IL37, IL3RA, IL4, IL4R, IL5, IL5RA, IL6, IL6R, IL6ST, IL7, IL7R, IL9R, INPP5D, INPPL1, INS, INSR, IRAK1, IRAK4, IRF1, IRF3, IRF4, IRF5, IRF7, IRF9, IRS1, ISG15, ITGA1, ITGA10, ITGA11, ITGA2, ITGA2B, ITGA3, ITGA4, ITGA5, ITGA6, ITGA7, ITGA8, ITGA9, ITGAL, ITGAM, ITGAV, ITGAX, ITGB1, ITGB2, ITGB3, ITGB4, ITGB5, ITGB6, ITGB7, ITGB8, ITK, ITPR1, ITPR2, ITPR3, JAG1, JAG2, JAK1, JAK2, JAK3, JAM2, JAM3, JMJD7-PLA2G4B, JUN, JUNB, JUND, JUP, KAT2A, KAT2B, KDR, KIR2DL1, KIR2DL2, KIR2DL3, KIR2DL4, KIR2DL5A, KIR2DS1, KIR2DS2, KIR2DS3, KIR2DS4, KIR2DS5, KIR3DL1, KIR3DL2, KIR3DL3, KIT, KITLG, KLKB1, KLRC1, KLRC2, KLRC3, KLRC4, KLRC4-KLRK1, KLRD1, KLRK1, KNG1, KRAS, KRT10, KRT12, KRT13, KRT14, KRT15, KRT16, KRT17, KRT18, KRT19, KRT20, KRT23, KRT24, KRT25, KRT26, KRT27, KRT28, KRT31, KRT32, KRT33A, KRT33B, KRT34, KRT35, KRT36, KRT37, KRT38, KRT39, KRT40, KRT9, KSR1, L1CAM, LAMA1, LAMA2, LAMA3, LAMA4, LAMA5, LAMB1, LAMB2, LAMB3, LAMB4, LAMC1, LAMC2, LAMC3, LAT, LBP, LCK, LCN2, LCP2, LEF1, LFNG, LGMN, LHB, LHCGR, LILRA1, LILRA2, LILRA3, LILRA4, LILRA5, LILRA6, LILRB1, LILRB2, LILRB3, LILRB4, LILRB5, LIMK1, LIMK2, LLGL1, LLGL2, LPAR1, LPAR2, LPAR3, LPAR4, LPAR5, LPAR6, LRRC4, LRRC4B, LRRC4C, LSP1, LTA, LTB, LTBR, LY96, LYN, MACROH2A1, MACROH2A2, MAD1L1, MADCAM1, MAF, MAG, MAGI1, MAGI2, MALT1, MAML1, MAML2, MAML3, MAP1LC3A, MAP1LC3B, MAP1LC3B2, MAP1LC3C, MAP2K1, MAP2K2, MAP2K3, MAP2K4, MAP2K6, MAP2K7, MAP3K1, MAP3K14, MAP3K7, MAP3K8, MAPK1, MAPK10, MAPK11, MAPK12, MAPK13, MAPK14, MAPK15, MAPK3, MAPK4, MAPK6, MAPK7, MAPK8, MAPK9, MAPKAPK2, MARCKS, MARCKSL1, MAS1, MASP1, MASP2, MAVS, MBL2, MCL1, MCU, MDM2, MECOM, MEFV, MET, MFN1, MFN2, MFNG, MICA, MICB, MITF, MLST8, MME, MMP1, MMP13, MMP2, MMP3, MMP9, MPO, MPZ, MPZL1, MRAS, MRPS18B, MS4A1, MS4A2, MSN, MT1A, MT1B, MT1E, MT1F, MT1G, MT1H, MT1HL1, MT1M, MT1X, MT2A, MTCP1, MTOR, MUC5AC, MUC5B, MX1, MX2, MYB, MYC, MYD88, MYL10, MYL11, MYL12A, MYL12B, MYL2, MYL5, MYL7, MYL9, MYLK, MYLK2, MYLK3, MYLK4, MYO10, NAIP, NAMPT, NCAM1, NCAM2, NCF1, NCF2, NCF4, NCK1, NCK2, NCOR2, NCR1, NCR2, NCR3, NECTIN1, NECTIN2, NECTIN3, NEDD4, NEGR1, NEK7, NEO1, NFASC, NFATC1, NFATC2, NFATC3, NFATC4, NFKB1, NFKB2, NFKBIA, NFKBIB, NFKBIE, NFX1, NFYA, NFYB, NFYC, NGF, NGFR, NHERF1, NLGN1, NLGN2, NLGN3, NLGN4X, NLGN4Y, NLRC4, NLRP1, NLRP12, NLRP3, NLRP6, NLRP7, NLRX1, NOD1, NOD2, NOS3, NOTCH1, NOTCH2, NOTCH3, NOTCH4, NOX1, NR4A1, NRAS, NRCAM, NRP1, NRXN1, NRXN2, NRXN3, NTF3, NTF4, NTNG1, NTNG2, NTRK1, NTRK2, NXF1, NXF2, NXF2B, NXF3, OAS1, OAS2, OAS3, OASL, OCLN, ORAI1, OSCAR, OSM, OSMR, OTUD5, P2RX1, P2RX7, P2RY1, P2RY12, PADI4, PAK1, PAK2, PAK3, PAK4, PAK5, PAK6, PALS1, PANX1, PARD3, PARD6A, PARD6B, PARD6G, PATJ, PCK1, PCK2, PDCD1, PDCD1LG2, PDGFA, PDGFB, PDGFC, PDGFD, PDGFRA, PDGFRB, PDIA3, PDPK1, PECAM1, PER2, PF4, PF4V1, PGF, PHLPP1, PHLPP2, PIGR, PIK3AP1, PIK3C3, PIK3CA, PIK3CB, PIK3CD, PIK3CG, PIK3R1, PIK3R2, PIK3R3, PIK3R5, PIK3R6, PILRA, PILRB, PIM1, PIM2, PIN1, PIP5K1A, PIP5K1B, PIP5K1C, PKM, PKN1, PKN2, PKN3, PLA2G4A, PLA2G4B, PLA2G4C, PLA2G4D, PLA2G4E, PLA2G4F, PLA2G6, PLAT, PLAU, PLAUR, PLCB1, PLCB2, PLCB3, PLCB4, PLCG1, PLCG2, PLD1, PLD2, PLG, PLK3, PLPP1, PLPP2, PLPP3, PMAIP1, PML, POLB, POLK, POLR1C, POLR1D, POLR2E, POLR2F, POLR2H, POLR2K, POLR2L, POLR3A, POLR3B, POLR3C, POLR3D, POLR3E, POLR3F, POLR3G, POLR3GL, POLR3H, POLR3K, POMP, POU2F1, POU2F2, POU2F3, PPARD, PPARG, PPBP, PPIF, PPP1CA, PPP1CB, PPP1CC, PPP1R12A, PPP2CA, PPP2CB, PPP2R1A, PPP2R1B, PPP2R2A, PPP2R2B, PPP2R2C, PPP2R2D, PPP2R3A, PPP2R3B, PPP2R3C, PPP2R5A, PPP2R5B, PPP2R5C, PPP2R5D, PPP2R5E, PPP3CA, PPP3CB, PPP3CC, PPP3R1, PPP3R2, PREX1, PRF1, PRKAA1, PRKAA2, PRKACA, PRKACB, PRKACG, PRKCA, PRKCB, PRKCD, PRKCE, PRKCG, PRKCI, PRKCQ, PRKCZ, PRKG1, PRKG2, PRL, PRLR, PROC, PROCR, PROS1, PSEN1, PSMA1, PSMA2, PSMA3, PSMA4, PSMA5, PSMA6, PSMA7, PSMA8, PSMB1, PSMB10, PSMB11, PSMB2, PSMB3, PSMB4, PSMB5, PSMB6, PSMB7, PSMB8, PSMB9, PSMC1, PSMC2, PSMC3, PSMC4, PSMC5, PSMC6, PSMD1, PSMD11, PSMD12, PSMD13, PSMD14, PSMD2, PSMD3, PSMD4, PSMD6, PSMD7, PSMD8, PSMD9, PSME1, PSME2, PSME3, PSME4, PSMF1, PSTPIP1, PTAFR, PTEN, PTGER1, PTGER2, PTGER3, PTGER4, PTGIR, PTGS1, PTGS2, PTH, PTK2, PTK2B, PTPN11, PTPN6, PTPRC, PTPRF, PTPRM, PVR, PXN, PYCARD, PYDC1, PYDC2, PYDC5, RAC1, RAC2, RAC3, RAET1E, RAET1G, RAET1L, RAF1, RAG1, RAG2, RANBP1, RAP1A, RAP1B, RAPGEF3, RAPGEF4, RARA, RASA2, RASGRP1, RASGRP2, RASGRP3, RASSF5, RB1, RBAK, RBCK1, RBL1, RBL2, RBPJ, RBPJL, RBX1, RCAN1, REL, RELA, RELB, RELN, RFNG, RFX5, RFXANK, RFXAP, RHEB, RHOA, RHOH, RIGI, RIPK1, RIPK2, RIPK3, RNASEL, RNF125, RNF31, RNF7, RO60, ROCK1, ROCK2, RORA, RORC, RPL10, RPL10A, RPL10L, RPL11, RPL12, RPL13, RPL13A, RPL14, RPL15, RPL17, RPL17-C18orf32, RPL18, RPL18A, RPL19, RPL21, RPL22, RPL22L1, RPL23, RPL23A, RPL24, RPL26, RPL26L1, RPL27, RPL27A, RPL28, RPL29, RPL3, RPL30, RPL31, RPL32, RPL34, RPL35, RPL35A, RPL36, RPL36A, RPL36A-HNRNPH2, RPL36AL, RPL37, RPL37A, RPL38, RPL39, RPL3L, RPL4, RPL41, RPL5, RPL6, RPL7, RPL7A, RPL8, RPL9, RPLP0, RPLP1, RPLP2, RPS10, RPS10-NUDT3, RPS11, RPS12, RPS13, RPS14, RPS15, RPS15A, RPS16, RPS17, RPS18, RPS19, RPS2, RPS20, RPS21, RPS23, RPS24, RPS25, RPS26, RPS27, RPS27A, RPS27L, RPS28, RPS29, RPS3, RPS3A, RPS4X, RPS4Y1, RPS4Y2, RPS5, RPS6, RPS6KB1, RPS6KB2, RPS7, RPS8, RPS9, RPSA, RPTOR, RRAS, RRAS2, RSL24D1, RUNX1, RUNX1T1, RUNX3, RXRA, RXRB, RXRG, S100A7, S100A7A, S100A8, S100A9, S100G, SAMHD1, SAP30, SAP30L, SCIN, SCRIB, SDC1, SDC2, SDC3, SDC4, SELE, SELL, SELP, SELPLG, SEM1, SERPINA1, SERPINA5, SERPINB2, SERPINC1, SERPIND1, SERPINE1, SERPINF2, SERPING1, SGK1, SGK2, SGK3, SH2D1A, SH2D1B, SH3BP2, SHARPIN, SHC1, SHC2, SHC3, SHC4, SIGLEC1, SIGLEC9, SIKE1, SIN3A, SIPA1, SIRPA, SIRPB1, SIRPG, SKP1, SKP2, SLC11A2, SLC25A31, SLC25A4, SLC25A5, SLC25A6, SLC26A3, SLC26A6, SLC26A9, SLC2A2, SLC30A1, SLC31A1, SLC34A1, SLC34A2, SLC34A3, SLC39A4, SLC40A1, SLC46A1, SLC5A1, SLC6A19, SLC8A1, SLC8A2, SLC8A3, SLC9A3, SMAD2, SMAD3, SMAD4, SNAP23, SND1, SNRPB, SNRPD1, SNRPD3, SNW1, SOCS1, SOCS2, SOCS3, SOCS4, SOCS5, SOCS6, SOCS7, SOS1, SOS2, SP1, SP100, SPHK1, SPHK2, SPI1, SPN, SPP1, SQSTM1, SRC, SRF, SRPK1, SRSF1, SRSF2, SRSF3, SRSF4, SRSF5, SRSF6, SRSF7, SRSF8, SRSF9, SSB, STAT1, STAT2, STAT3, STAT4, STAT5A, STAT5B, STAT6, STEAP1, STEAP2, STIM1, STING1, STK11, SUGT1, SYK, TAB1, TAB2, TAB3, TADA3, TANK, TAP1, TAP2, TAPBP, TBK1, TBKBP1, TBP, TBPL1, TBPL2, TBX21, TBXA2R, TBXAS1, TCF7, TCF7L1, TCF7L2, TCIRG1, TCL1A, TCL1B, TEC, TEK, TERT, TF, TFPI, TFRC, TGFA, TGFB1, TGFB2, TGFB3, TGFBR1, TGFBR2, TH, THBD, THBS1, THBS2, THBS3, THBS4, THEM4, THPO, THY1, TIAM1, TICAM1, TICAM2, TIGIT, TIRAP, TKFC, TLN1, TLN2, TLR1, TLR2, TLR3, TLR4, TLR5, TLR6, TLR7, TLR8, TLR9, TMPRSS2, TNC, TNF, TNFAIP3, TNFRSF10A, TNFRSF10B, TNFRSF10C, TNFRSF10D, TNFRSF11A, TNFRSF11B, TNFRSF13B, TNFRSF13C, TNFRSF14, TNFRSF17, TNFRSF1A, TNFRSF1B, TNFSF10, TNFSF11, TNFSF13, TNFSF13B, TNFSF14, TNN, TNR, TNXB, TOLLIP, TP53, TP53BP1, TRADD, TRAF1, TRAF2, TRAF3, TRAF3IP2, TRAF4, TRAF5, TRAF6, TREM2, TREX1, TRIM21, TRIM25, TRIM5, TRIP6, TRPM2, TRPM6, TRPM7, TRPV2, TRPV6, TSC1, TSC2, TUBG1, TUBG2, TXK, TXN, TXN2, TXNIP, TYK2, TYROBP, UBA52, UBB, UBC, UBE3A, UBR4, ULBP1, ULBP2, ULBP3, UNG, USP25, USP7, VAC14, VAMP8, VASP, VAV1, VAV2, VAV3, VCAM1, VCAN, VCL, VDAC1, VDAC2, VDAC3, VDR, VEGFA, VEGFB, VEGFC, VEGFD, VIM, VSIG4, VSIR, VTCN1, VTN, VWF, WAS, WASF1, WASF2, WASF3, WEE1, WEE2, WNT1, WNT10A, WNT10B, WNT11, WNT16, WNT2, WNT2B, WNT3, WNT3A, WNT4, WNT5A, WNT5B, WNT6, WNT7A, WNT7B, WNT8A, WNT8B, WNT9A, WNT9B, XCL1, XCL2, XCR1, XIAP, YWHAB, YWHAE, YWHAG, YWHAH, YWHAQ, YWHAZ, ZAP70, ZBP1, ZBTB16, ZFP1, ZFP14, ZFP28, ZFP30, ZFP36, ZFP37, ZFP57, ZFP69, ZFP69B, ZFP82, ZFP90, ZFP92, ZIK1, ZIM3, ZNF10, ZNF100, ZNF101, ZNF107, ZNF112, ZNF114, ZNF12, ZNF124, ZNF132, ZNF133, ZNF135, ZNF136, ZNF14, ZNF140, ZNF141, ZNF154, ZNF155, ZNF157, ZNF160, ZNF169, ZNF17, ZNF175, ZNF177, ZNF180, ZNF181, ZNF182, ZNF184, ZNF189, ZNF19, ZNF195, ZNF2, ZNF20, ZNF200, ZNF205, ZNF208, ZNF211, ZNF212, ZNF214, ZNF221, ZNF222, ZNF223, ZNF224, ZNF225, ZNF226, ZNF227, ZNF229, ZNF23, ZNF230, ZNF233, ZNF234, ZNF235, ZNF248, ZNF25, ZNF250, ZNF251, ZNF253, ZNF254, ZNF256, ZNF257, ZNF26, ZNF267, ZNF268, ZNF273, ZNF275, ZNF282, ZNF283, ZNF284, ZNF285, ZNF286A, ZNF3, ZNF30, ZNF300, ZNF302, ZNF304, ZNF311, ZNF316, ZNF317, ZNF320, ZNF324, ZNF324B, ZNF331, ZNF333, ZNF334, ZNF337, ZNF33A, ZNF33B, ZNF34, ZNF343, ZNF347, ZNF350, ZNF354A, ZNF354B, ZNF354C, ZNF37A, ZNF382, ZNF383, ZNF398, ZNF404, ZNF41, ZNF415, ZNF416, ZNF417, ZNF418, ZNF419, ZNF420, ZNF425, ZNF426, ZNF429, ZNF43, ZNF430, ZNF431, ZNF432, ZNF433, ZNF436, ZNF439, ZNF44, ZNF440, ZNF441, ZNF442, ZNF443, ZNF45, ZNF454, ZNF460, ZNF461, ZNF468, ZNF470, ZNF471, ZNF473, ZNF479, ZNF480, ZNF484, ZNF486, ZNF490, ZNF492, ZNF506, ZNF510, ZNF514, ZNF517, ZNF519, ZNF527, ZNF528, ZNF529, ZNF530, ZNF534, ZNF540, ZNF543, ZNF544, ZNF546, ZNF547, ZNF548, ZNF549, ZNF550, ZNF551, ZNF552, ZNF554, ZNF555, ZNF556, ZNF557, ZNF558, ZNF559, ZNF559-ZNF177, ZNF560, ZNF561, ZNF562, ZNF563, ZNF564, ZNF565, ZNF566, ZNF567, ZNF568, ZNF569, ZNF57, ZNF570, ZNF571, ZNF573, ZNF577, ZNF578, ZNF582, ZNF583, ZNF584, ZNF585A, ZNF585B, ZNF587, ZNF589, ZNF595, ZNF596, ZNF597, ZNF599, ZNF600, ZNF605, ZNF606, ZNF607, ZNF610, ZNF611, ZNF613, ZNF614, ZNF615, ZNF616, ZNF619, ZNF620, ZNF621, ZNF623, ZNF624, ZNF627, ZNF630, ZNF641, ZNF649, ZNF658, ZNF662, ZNF665, ZNF667, ZNF669, ZNF670, ZNF671, ZNF674, ZNF675, ZNF676, ZNF677, ZNF679, ZNF680, ZNF682, ZNF684, ZNF688, ZNF689, ZNF699, ZNF7, ZNF700, ZNF701, ZNF705A, ZNF705D, ZNF707, ZNF708, ZNF709, ZNF713, ZNF714, ZNF716, ZNF717, ZNF718, ZNF721, ZNF726, ZNF727, ZNF729, ZNF730, ZNF735, ZNF736, ZNF737, ZNF74, ZNF746, ZNF749, ZNF761, ZNF763, ZNF764, ZNF765, ZNF766, ZNF768, ZNF77, ZNF772, ZNF773, ZNF777, ZNF778, ZNF780A, ZNF780B, ZNF782, ZNF783, ZNF785, ZNF786, ZNF79, ZNF790, ZNF791, ZNF792, ZNF793, ZNF799, ZNF8, ZNF805, ZNF808, ZNF81, ZNF813, ZNF814, ZNF816, ZNF823, ZNF829, ZNF83, ZNF836, ZNF84, ZNF841, ZNF845, ZNF846, ZNF85, ZNF850, ZNF853, ZNF860, ZNF875, ZNF878, ZNF879, ZNF888, ZNF891, ZNF90, ZNF91, ZNF93, ZNF98, ZNF99, ZSCAN32

Column: Table3.XLSX-Sheet2-source
Caption: Click here for additional data file
Genes (32): APBB1IP, CAMK4, CCNA2, CCNB1, CCNB2, CCND3, CCR9, CD1A, CD1B, CD1C, CD1D, CD1E, CD38, CDC25C, CDK1, DNTT, E2F2, FERMT3, GATA3, GNG2, GRK6, HDAC7, HSPA1B, IL10RB, IL9R, LEF1, MFNG, MYB, RHOH, RORC, TCF7, ZNF101

Column: Table3.XLSX-Sheet2-target
Caption: Click here for additional data file
Genes (62): APBB1IP, BCL2L1, CAMK4, CCNA2, CCNB1, CCNB2, CCND3, CCR9, CD1A, CD1B, CD1C, CD1D, CD1E, CD2, CD247, CD38, CD3E, CD3G, CD4, CD8A, CD8B, CDC25C, CDK1, CHEK1, CXCR4, DNTT, E2F2, FYN, GATA3, GNG2, GRAP2, GRK6, HDAC7, HMGB1, HSPA1A, IL10RB, IL9R, ITGAL, ITK, LAT, LCK, LEF1, MFNG, NFATC3, PPP2R3C, PRKCB, PRKCG, PRKCQ, PTK2B, RAC2, RAG1, RAG2, RASGRP1, RCAN1, RHOH, RORC, SH2D1A, SPN, TCF7, VAV1, ZAP70, ZNF101
